Paper: PMC8804613
Gene lists read by software from the paper's tables and supplementary files (Rummagene). Names were converted to human gene symbols, whatever the organism studied; row order is not kept.

Column: FEB4-12-412-s001.docx-0-Symbol
Caption: TFRC, LPIN1, NCF2, ALOX12, and TF overlapped in the five datasets (Fig. 3, Table **S1**)  Table S1. 259 Ferroptosis‐related genes from the FerrDB database  Click here for additional data file
Genes (240): ABCC1, ACO1, ACSF2, ACSL3, ACSL4, ACVR1B, AGPAT3, AIFM2, AKR1C1, AKR1C2, AKR1C3, ALB, ALOX12, ALOX12B, ALOX15, ALOX15B, ALOX5, ALOXE3, ANGPTL7, ANO6, ARRDC3, ASNS, ATF3, ATF4, ATG13, ATG16L1, ATG3, ATG4D, ATG5, ATG7, ATM, ATP5MC3, ATP6V1G2, AURKA, BACH1, BAP1, BECN1, BID, BMAL1, BNIP3, BRD4, CA9, CAPG, CARS1, CAV1, CBS, CD44, CDKN1A, CDKN2A, CDO1, CEBPG, CHAC1, CHMP5, CHMP6, CISD1, CISD2, CS, CXCL2, CYBB, DDIT3, DDIT4, DNAJB6, DPP4, DRD4, DRD5, DUOX1, DUOX2, DUSP1, EGFR, EGLN2, EIF2AK4, EIF2S1, ELAVL1, EMC2, ENPP2, EPAS1, FADS2, FANCD2, FBXW7, FH, FLT3, FTH1, FTL, FTMT, G6PD, GABARAPL1, GABARAPL2, GABPB1, GCH1, GCLC, GDF15, GLS2, GOT1, GPT2, GPX2, GPX4, HAMP, HAVCR1, HBA1, HELLS, HERPUD1, HIC1, HIF1A, HILPDA, HMGB1, HMOX1, HNF4A, HRAS, HSD17B11, HSF1, HSPA5, HSPB1, IDH1, IFNG, IL33, IL6, IREB2, ISCU, JDP2, JUN, KEAP1, KLHL24, KRAS, LAMP2, LONP1, LPCAT3, LPIN1, LURAP1L, MAFG, MAP1LC3A, MAP3K5, MAPK1, MAPK14, MAPK3, MAPK8, MAPK9, MIOX, MT1G, MT3, MTDH, MTOR, MUC1, MYB, NCF2, NCOA4, NF2, NFE2L2, NFS1, NGB, NNMT, NOS2, NOX1, NOX3, NOX4, NOX5, NQO1, NRAS, OTUB1, OXSR1, PANX1, PCK2, PEBP1, PGD, PHKG2, PIK3CA, PLIN2, PLIN4, PML, PRDX1, PRDX6, PRKAA1, PRKAA2, PROM2, PSAT1, PTGS2, RB1, RELA, RGS4, RIPK1, RPL8, RRM2, SAT1, SCD, SCP2, SELENOS, SESN2, SETD1B, SIRT1, SLC1A4, SLC1A5, SLC2A1, SLC2A12, SLC2A14, SLC2A3, SLC2A6, SLC2A8, SLC38A1, SLC3A2, SLC40A1, SLC7A11, SLC7A5, SNX4, SOCS1, SP1, SQSTM1, SRC, SRXN1, STAT3, STEAP3, STMN1, TF, TFAP2C, TFR2, TFRC, TGFBR1, TLR4, TMBIM4, TNFAIP3, TP53, TP63, TRIB3, TSC22D3, TUBE1, TXNIP, TXNRD1, UBC, ULK1, ULK2, VDAC2, VEGFA, VLDLR, WIPI1, WIPI2, XBP1, YWHAE, YY1AP1, ZEB1, ZFP36, ZFP69B, ZNF419

Column: FEB4-12-412-s001.docx-0-HGNC_ID
Caption: TFRC, LPIN1, NCF2, ALOX12, and TF overlapped in the five datasets (Fig. 3, Table **S1**)  Table S1. 259 Ferroptosis‐related genes from the FerrDB database  Click here for additional data file
Genes (240): ABCC1, ACO1, ACSF2, ACSL3, ACSL4, ACVR1B, AGPAT3, AIFM2, AKR1C1, AKR1C2, AKR1C3, ALB, ALOX12, ALOX12B, ALOX15, ALOX15B, ALOX5, ALOXE3, ANGPTL7, ANO6, ARRDC3, ASNS, ATF3, ATF4, ATG13, ATG16L1, ATG3, ATG4D, ATG5, ATG7, ATM, ATP5MC3, ATP6V1G2, AURKA, BACH1, BAP1, BECN1, BID, BMAL1, BNIP3, BRD4, CA9, CAPG, CARS1, CAV1, CBS, CD44, CDKN1A, CDKN2A, CDO1, CEBPG, CHAC1, CHMP5, CHMP6, CISD1, CISD2, CS, CXCL2, CYBB, DDIT3, DDIT4, DNAJB6, DPP4, DRD4, DRD5, DUOX1, DUOX2, DUSP1, EGFR, EGLN2, EIF2AK4, EIF2S1, ELAVL1, EMC2, ENPP2, EPAS1, FADS2, FANCD2, FBXW7, FH, FLT3, FTH1, FTL, FTMT, G6PD, GABARAPL1, GABARAPL2, GABPB1, GCH1, GCLC, GDF15, GLS2, GOT1, GPT2, GPX2, GPX4, HAMP, HBA1, HELLS, HERPUD1, HIC1, HIF1A, HILPDA, HMGB1, HMOX1, HNF4A, HRAS, HSD17B11, HSF1, HSPA5, HSPB1, IDH1, IFNG, IL33, IL6, IREB2, ISCU, JDP2, JUN, KEAP1, KLHL24, KRAS, LAMP2, LONP1, LPCAT3, LPIN1, LURAP1L, MAFG, MAP1LC3A, MAP3K5, MAPK1, MAPK14, MAPK3, MAPK8, MAPK9, MIOX, MT1G, MT3, MTDH, MTOR, MUC1, MYB, NCF2, NCOA4, NF2, NFE2L2, NFS1, NGB, NNMT, NOS2, NOX1, NOX3, NOX4, NOX5, NQO1, NRAS, OTUB1, OXSR1, PANX1, PCK2, PEBP1, PGD, PHKG2, PIK3CA, PLIN2, PLIN4, PML, PRDX1, PRDX6, PRKAA1, PRKAA2, PROM2, PSAT1, PTGS2, RB1, RELA, RGS4, RIPK1, RPL8, RRM2, SAT1, SCD, SCP2, SELENOS, SESN2, SETD1B, SIRT1, SLC1A4, SLC1A5, SLC2A1, SLC2A12, SLC2A14, SLC2A3, SLC2A6, SLC2A8, SLC38A1, SLC3A2, SLC40A1, SLC7A11, SLC7A5, SNX4, SOCS1, SP1, SQSTM1, SRC, SRXN1, STAT3, STEAP3, STMN1, TAFAZZIN, TF, TFAP2C, TFR2, TFRC, TGFBR1, TLR4, TMBIM4, TNFAIP3, TP53, TP63, TRIB3, TSC22D3, TUBE1, TXNIP, TXNRD1, UBC, ULK1, ULK2, VDAC2, VEGFA, VLDLR, WIPI1, WIPI2, XBP1, YWHAE, YY1AP1, ZEB1, ZFP36, ZFP69B, ZNF419
